Paper: PMC9504871
Source: Rummagene, which extracts columns of genes from supplementary tables. Genes are given as human symbols even where the study used another organism, and not in the table's order.

Column: DataSheet_1.docx-2-GSE84437
Caption: Hospital of Harbin Medical University. Detailed clinicopathological data of the patients are shown in **Supplementary Table S1**  Click here for additional data file
Genes (100): ACHE, ACTC1, AIFM1, ANXA1, AXL, BECN1, BIRC3, BNIP3, C7, CALU, CASP1, CASP10, CASP8, CCT8, CDC7, CLEC7A, CPSF2, CPSF3, CTSS, DNAJA1, DNAJA2, ELAVL1, EZH2, FAP, FAS, FASLG, FLII, FLNC, FLOT1, FUS, GNLY, GSDMD, GSN, HNRNPA1, HNRNPF, HSPA9, IKBKE, KIF11, KL, KRT14, KRT16, KRT2, KRT5, KRT6A, KRT7, LEF1, LGALS1, LITAF, MAP1B, MAP1LC3A, MAPK1, MIB2, MLKL, MYC, MYL6, MYO1C, MYO1D, MYO6, NOX4, PARK7, PINK1, PPP1R12C, PRKAA2, RAI14, RBCK1, RBM25, RFWD3, RPL34, RPS14, RPS6, S100A4, SACK1D, SERBP1, SNRPF, SOX17, SVIL, TCOF1, TICAM1, TNFRSF10B, TNFRSF21, TP53, TP53I3, TP63, TPM1, TPM2, TPM4, TRAF3, TRAF6, TRAFD1, TRIM24, TRIP6, TUBA1B, TUBB6, UCHL1, UHRF1, WDR77, XBP1, ZC3HAV1, ZNF24, ZSCAN20

Column: DataSheet_1.docx-3-GSE62254
Caption: Hospital of Harbin Medical University. Detailed clinicopathological data of the patients are shown in **Supplementary Table S1**  Click here for additional data file
Genes (164): ACTC1, AHSG, APOOL, AURKA, AXL, BCL2, BIRC3, BNIP3, BUB1B, C5, C7, CADM1, CALML5, CASP1, CASP10, CASP2, CASP6, CASP8, CCT6A, CDC42BPG, CDC7, CERK, CHUK, CNBP, CPSF2, CPSF3, CTSS, CXCL1, CXCL5, DDX17, DDX5, DIABLO, DIRAS3, DNAJA1, EGR1, EIF4EBP1, EZH2, FAS, FASLG, FLNC, FLOT1, FUS, G3BP2, GCC2, GLTP, GNLY, GPX4, GSDMD, GSN, HGF, HNRNPA1, HNRNPF, HNRNPL, HOOK1, HSP90AA1, HSPA5, HSPBAP1, HSPD1, HTRA2, IDH2, IFNB1, IKBKE, IPMK, IQSEC1, ITPK1, KCTD5, KIF11, KL, KRT18, KRT19, KRT8, LACTB, LAMP2, LEF1, LGALS1, LIMCH1, LRP1, LRRC59, LTBP1, MAP1B, MGA, MLKL, MRPS12, MYH14, MYL6, MYL6B, MYO5A, MYO6, NOX4, NPM1, NSUN2, OGT, OTUD4, PABPN1, PAK1, PALMD, PAWR, PDLIM7, PGAM5, PINK1, PKP2, PKP3, PLK1, POF1B, PPM1B, PPP1R12C, PRKAA2, PRPS1, PTGES3, RAI14, RARG, RBM14, RFWD3, RIPK1, RIPK3, RNF31, RNGTT, RPLP1, RPS27, RPS27L, SACK1D, SERBP1, SF1, SIRT2, SLC25A10, SLC30A9, SNRPF, SOAT1, SOX17, SP6, SQSTM1, SRP14, SRRM2, SVIL, TCOF1, TET2, TGFBR1, TICAM1, TMOD3, TNFRSF10A, TNFRSF10B, TNFRSF1A, TNFSF10, TNRC6B, TPM1, TPM2, TPM3, TRA2A, TRAFD1, TRPC6, TUBB6, TWF1, TXN, TXNIP, UCHL1, UHRF1, ULK1, VCP, VIM, WRNIP1, YWHAE, ZAN, ZBP1, ZKSCAN4

Column: DataSheet_1.docx-4-GSE26901
Caption: Hospital of Harbin Medical University. Detailed clinicopathological data of the patients are shown in **Supplementary Table S1**  Click here for additional data file
Genes (78): ACTC1, ADAMTSL4, AIFM1, ANXA1, AURKA, AXL, BUB1B, C7, CADM1, CALU, CASP6, CCL2, CLINT1, COPB2, CTSH, CUL4A, EIF2AK3, EZH2, FAP, FLNC, FLOT1, FPR1, GSK3B, HMOX1, HOOK1, IDH1, IKBKE, KIF11, KL, KRT18, KRT19, LGALS1, LIMCH1, LRP1, MAP1B, MRPS12, MYH9, MYL6, MYO1B, NLRP3, NOX4, PABPC1, PDIA4, PKP2, PLEKHA5, PLK1, PNKD, PRDX1, RAI14, RCN1, RFWD3, RPL23A, RPL27, RPL29, RPL34, RPLP1, RPS24, SACK1D, SLC25A1, SLC25A10, SLC25A13, SLC25A5, SOX17, STAT3, SVIL, TICAM1, TNFRSF10B, TNFRSF1A, TPM1, TPM2, TUBB6, UHRF1, VIM, WDR77, XBP1, YWHAG, ZBP1, ZFP36

Column: DataSheet_1.docx-5-GSE15459
Caption: Hospital of Harbin Medical University. Detailed clinicopathological data of the patients are shown in **Supplementary Table S1**  Click here for additional data file
Genes (93): AFG3L2, AIFM1, AKNA, ANXA1, ATP2A1, AXL, BIRC2, CALU, CASP10, CASP6, CCL2, CCT8, CERK, CLINT1, COPB2, CTSB, CTSD, EIF2AK3, FAP, FLNC, FLOT1, G3BP2, GSK3A, HMGB1, HSP90AB1, IDH2, IGF2BP3, IKBKE, IKBKG, ITPK1, KRT2, LEF1, LGALS1, LITAF, LRP1, LRRFIP2, LTBP1, MAP1B, MAPK3, MERTK, MIB2, MYH9, NOX4, NQO1, NUP214, PABPN1, PANX1, PAWR, PCM1, PDCD6IP, PDLIM7, PELI1, PNKD, PPM1B, RAI14, RIPK1, RIPK3, RNF31, RPL27, RPL29, RPL34, RPL38, RPL6, RPS10, RPS14, RPS4X, SEC16A, SERBP1, SHARPIN, SIRT2, SIRT3, SLC25A37, SLC30A9, SQSTM1, STUB1, SVIL, TET2, TGFBR1, TPM2, TPM4, TRPM7, TUBA1B, TUBA1C, TUBB6, TUFM, UBE2D3, UBR2, UCHL1, XBP1, XRN2, ZKSCAN4, ZNF146, ZSCAN20
